Paper: PMC7131892 (part 79 of 222)
Gene lists read by software from the paper's tables and supplementary files (Rummagene). Names were converted to human gene symbols, whatever the organism studied; row order is not kept.

Column: NIHMS1554664-supplement-Sup_DataSet_4.xlsx-GO_ADHD_AB-Unnamed_189
Genes (30): AGT, ATP2A2, BCL2, BCL9L, CDK4, CFAP251, COL4A2, CRB2, DDX41, EDN2, FBP1, HADHB, HOXB13, KIF11, LRPPRC, MAP3K7, METTL14, NKX2-1, PDE6B, PDIA3, RABGEF1, RELN, RNF207, RYK, S100A8, SIX1, SLC22A11, SMARCC1, SPTA1, ZEB1

Column: NIHMS1554664-supplement-Sup_DataSet_4.xlsx-GO_ADHD_AB-Unnamed_190
Genes (30): ACE, AGAP2, ALAD, ANKRD1, ARL3, ARL8A, ATP13A4, BSN, CHRND, DDX51, DNAH3, ESPL1, FGD5, HNF1A, HTT, KHK, MCTP1, MEIS2, MYOZ2, PDE2A, PLSCR2, SCNN1B, SECISBP2L, SETD7, SMAD2, SMARCA4, SRP68, TRA2B, TSC1, WNT9B

Column: NIHMS1554664-supplement-Sup_DataSet_4.xlsx-GO_ADHD_AB-Unnamed_191
Genes (29): BHMT, CDK5, CTNNB1, DYNC1I1, EML4, ENTPD1, FOXH1, GRIA1, HNRNPD, HTR2B, KIF20B, MTCL1, NELL1, NPHS1, PLCG2, PPRC1, PRIMA1, PRKCD, RAD51D, RNF6, RUVBL1, SERPING1, SKOR1, TBR1, TBX3, TRPM1, TRPV5, USP37, WFIKKN2

Column: NIHMS1554664-supplement-Sup_DataSet_4.xlsx-GO_ADHD_AB-Unnamed_192
Genes (30): AHCYL1, ATP6V0C, BAG5, CFAP298, CHMP4C, CNOT6L, DVL3, EDNRB, FGF2, GATA4, GNAT2, HDAC2, HTR2B, ITGA7, MYH15, NPAT, PPFIA3, SERPINH1, SHROOM3, SLITRK5, SPRY2, SWI5, TCAF1, TCAP, TMEM175, VPS8, WNT4, WTAP, XIRP1, YWHAH

Column: NIHMS1554664-supplement-Sup_DataSet_4.xlsx-GO_ADHD_AB-Unnamed_193
Genes (30): ADAM9, ADRB2, ARC, ARID5B, ATF4, CENPE, CFC1, CKAP2, DCPH1, F2RL3, HADH, HTR2B, KCNJ10, KIF18B, LRP5, NFIA, NPPA, SERPINB12, SNCA, SPDYE1, SPINT4, SRSF1, STARD9, SUN3, TARBP2, TRIM33, TSC1, UBE2U, WNT2B, ZFYVE9

Column: NIHMS1554664-supplement-Sup_DataSet_4.xlsx-GO_ADHD_AB-Unnamed_194
Genes (30): ADAMTSL2, ATF4, BDNF, CRIM1, ETFBKMT, FOXP2, KATNA1, LMX1B, MEPCE, MYCN, MYO10, NRXN1, PAWR, POU4F2, RAC1, RACGAP1, RAPSN, RYR2, SCN7A, SETDB2, SMAD3, STEAP2, SUN1, TM4SF20, TOB1, TSLIG2, TTLL8, UMOD, VANGL2, WNT4

Column: NIHMS1554664-supplement-Sup_DataSet_4.xlsx-GO_ADHD_AB-Unnamed_195
Genes (30): APPL1, BRIP1, C1QL3, CRB1, DNAI3, EIF4A3, GABARAPL1, GATA4, GPER1, ITIH2, JUN, KIF24, KIF26B, MAMSTR, MAP1A, MAP2K1, MCHR1, MYOD1, NSD3, PCDH8, PEX5, POU4F1, PTK2, SHMT2, SMAD6, SMURF1, STK39, SYBU, TBR1, VANGL2

Column: NIHMS1554664-supplement-Sup_DataSet_4.xlsx-GO_ADHD_AB-Unnamed_196
Genes (30): AMDHD1, BIN1, CACNB2, CALM1, CCNT1, CLN6, ERBB2, GAS2, GATA4, GRIN2A, IFT172, KIF21A, LDLRAP1, LONP1, P2RY1, PDGFRA, PHB1, PRDM14, PTK2, PYGO2, RBM15, RCC1, SKOR2, SMC2, SPOCK1, SPRY2, TADA1, TRIM58, TRIM72, YWHAZ

Column: NIHMS1554664-supplement-Sup_DataSet_4.xlsx-GO_ADHD_AB-Unnamed_197
Genes (29): ABCA1, ACTN4, AGTPBP1, BTBD9, CAST, CDK9, CSRP3, DAB2IP, DYNC2LI1, GAS2L3, GOLGA2, GRB7, IGSF22, JMY, KIF26B, LIMS1, LRTM2, MYC, MYO18A, NOS1AP, NRIP1, NTMT1, RPS3, SDSL, SETDB2, SLC23A1, TIPARP, UBA52, WASF2

Column: NIHMS1554664-supplement-Sup_DataSet_4.xlsx-GO_ADHD_AB-Unnamed_198
Genes (30): APP, ATP1B2, BBS5, CACNG2, CALR, CD1E, DYNC1H1, EML3, ESD, GATA4, GDF11, GSTM2, GSTO1, IQGAP1, JUND, KIF13A, KISS1, KLF15, KLF4, LRRC51, MED21, PEG10, REEP3, RILP, SATB1, SIX3, STXBP1, TEKT4, USP25, YWHAG

Column: NIHMS1554664-supplement-Sup_DataSet_4.xlsx-GO_ADHD_AB-Unnamed_199
Genes (29): ABCB8, AKT1, ATP6V0D1, BSCL2, CACNB3, CD109, CDH2, CDK4, CDK5RAP2, CFAP221, DRD1, FEZ1, HEYL, HLX, IHH, KATNB1, LBX1, MTA2, NEDD8, NKX2-6, NUMA1, PACSIN3, PDCD6IP, PLCB1, SHANK3, SLC27A2, TAF4, TMOD1, WNT3A

Column: NIHMS1554664-supplement-Sup_DataSet_4.xlsx-GO_ADHD_AB-Unnamed_200
Genes (29): ADGRB1, ALDOA, BLM, CDH2, CHRNA10, CTNNB1, EEF1AKMT1, FXYD1, GABPA, HDC, HPGD, IFT122, IL10, KIFC3, KLHL40, MAP3K10, MIP, MNS1, MTA1, NEK1, PBK, PKHD1, PLEKHF1, PRKN, RPL13A, STX17, TLN1, TRIM46, ZFYVE28

Column: NIHMS1554664-supplement-Sup_DataSet_4.xlsx-GO_ADHD_AB-Unnamed_201
Genes (28): BBS7, CAV3, CCDC62, CCN1, CCT5, ETFA, FNTA, HEY2, HNMT, IL1RN, MAP1LC3B, MMS19, MYO1C, NIPBL, NUSAP1, P2RY6, PITX2, PRKCB, RPS6, RUVBL2, STAT3, STK36, SULF1, SYN3, TIMP4, TLN2, TNNI3, VPS11

Column: NIHMS1554664-supplement-Sup_DataSet_4.xlsx-GO_ADHD_AB-Unnamed_202
Genes (27): APOE, ARRB1, ATPSCKMT, BARHL2, BMPR1B, CFC1, CFL1, DACT2, DDX42, DIXDC1, DRC4, GDNF, HAND2, KIF15, KIF23, LATS1, MYOF, NDEL1, NUDT7, PIP5K1C, PTEN, RNF20, RUSC1, SETD3, SLC8A1, WFDC8, WNT10A

Column: NIHMS1554664-supplement-Sup_DataSet_4.xlsx-GO_ADHD_AB-Unnamed_203
Genes (28): ABCA4, ADAM10, AXIN2, BMPER, CCAR2, COG1, CPAP, DAG1, EPO, FYCO1, GCSH, GRM5, HHIP, KLF4, KNL1, MAL, MAT1A, NCOR1, NFATC1, NKX2-5, PCLO, PLCE1, PPARGC1B, SHROOM3, SPRY2, SRP9, SS18L1, VPS28

Column: NIHMS1554664-supplement-Sup_DataSet_4.xlsx-GO_ADHD_AB-Unnamed_204
Genes (27): ACTG1, ATP5MF, C2CD2L, CCM2, CFAP100, CITED2, CPAMD8, DST, EFNA1, FZD5, HAUS2, IMPA2, ITGAV, KIF2B, LEF1, MED7, MSTN, MUC1, NR1H2, PEAK1, POLR2D, SHH, SLC18A3, SUV39H2, TFAP2A, TMEM170A, UBE2V2

Column: NIHMS1554664-supplement-Sup_DataSet_4.xlsx-GO_ADHD_AB-Unnamed_205
Genes (28): ACTL6A, ACTR2, ACVRL1, AKTIP, CHRNA1, CLN3, CLTC, CNOT9, CSTB, DDX4, DTX3L, EFNA1, EGF, GCM1, GRIP1, HRC, IFT122, PFKL, PTK2, RARA, RPL4, RTEL1, SLC60A2, SOX17, SP1, TBX1, TBXT, TRIM36

Column: NIHMS1554664-supplement-Sup_DataSet_4.xlsx-GO_ADHD_AB-Unnamed_206
Genes (28): AKT1, BCAS3, DPYD, DUSP6, F2RL1, FEZ2, FOXF2, GJA1, IQGAP1, KIF11, KIF6, LCN1, MORF4L1, MYH4, NR0B2, OSR2, PRDM8, PTK2, RBMS3, RHOG, SKIL, SLC19A1, SUN5, TBX20, TMOD3, TRPM4, USP16, WT1

Column: NIHMS1554664-supplement-Sup_DataSet_4.xlsx-GO_ADHD_AB-Unnamed_207
Genes (27): ASZ1, BCL2, CUZD1, DNAAF5, EIF2A, FOXN4, GOLGA2, HCN4, IKZF1, JAKMIP1, KLF4, LMTK2, LRRK2, MUC13, MYO7A, NLGN1, PARN, PKLR, PPARG, RPLP2, SFR1, SHH, SLC34A1, SMYD3, TBCD, TTC8, UBXN1

Column: NIHMS1554664-supplement-Sup_DataSet_4.xlsx-GO_ADHD_AB-Unnamed_208
Genes (27): ANP32B, ARL3, BBS4, BCL10, BCL2L11, CD151, CTNND2, CXXC1, EIF2B5, GALM, GPER1, ITIH3, MARVELD3, PPT1, RAP1GDS1, RBPMS, RILP, RPS7, RXRA, SLC6A9, SOX17, SPTBN2, STAC3, SULF1, SUN1, TSC1, WBP2

Column: NIHMS1554664-supplement-Sup_DataSet_4.xlsx-GO_ADHD_AB-Unnamed_209
Genes (27): ABHD10, CALM1, CAMK2N1, CD34, CETN3, DIAPH1, DLC1, FOXD3, HOOK3, KIF20B, KIF27, KIF2C, KSR1, NLGN2, PCNA, PCSK6, PDE5A, PLEC, RET, RRP1B, RXRA, SNCA, TFAP2A, TMEM184A, TRMT44, USP19, YAP1

Column: NIHMS1554664-supplement-Sup_DataSet_4.xlsx-GO_ADHD_AB-Unnamed_210
Genes (26): ALDH1L1, BORCS5, CEP170, CHRNB1, COG7, DRC4, FBN1, FOXF2, FZD6, GAK, H1-7, IGHMBP2, MAP2K5, METTL14, MTOR, MYMK, NDFIP1, NEIL2, PAIP1, PRMT2, SETD9, SLC6A19, TOB1, TRPC3, USP8, WASHC5

Column: NIHMS1554664-supplement-Sup_DataSet_4.xlsx-GO_ADHD_AB-Unnamed_211
Genes (27): AMT, BANP, C19orf12, CALR, CAVIN2, CCDC40, CCSAP, COL6A3, CTHRC1, DPCD, E2F5, EIF3H, EML4, FGF5, MARCHF8, MCRS1, MED27, MYO7A, NOS1AP, P2RX2, PPP3CA, RNF20, RTF1, SEMA3E, SGPL1, SKAP1, SLC26A9

Column: NIHMS1554664-supplement-Sup_DataSet_4.xlsx-GO_ADHD_AB-Unnamed_212
Genes (26): ARF6, CALM2, CARNMT1, CLTC, CYP39A1, DNER, DPH7, DUSP26, FRS2, FZD2, H2AX, IMMT, MAP2K1, MYD88, NDEL1, PDZK1, PMF1, SEPTIN11, SERPINI1, SKA1, SMAD4, STRA6, SYT15, TPM1, TSC1, ZNF804A

Column: NIHMS1554664-supplement-Sup_DataSet_4.xlsx-GO_ADHD_AB-Unnamed_213
Genes (27): ADGRB1, AIG1, BCAR3, CDH2, CENPE, COLQ, DLG4, DMRTA2, DYNC1LI1, EIF4EBP2, FMN2, GATA6, HEMK2, IFI16, ILK, KIF7, MAML1, MUC20, MYBPC1, NOL3, PRDX3, RELA, SH3TC2, SIX3, SLX4, STOX1, VHL

Column: NIHMS1554664-supplement-Sup_DataSet_4.xlsx-GO_ADHD_AB-Unnamed_214
Genes (27): ADHFE1, ATP1A4, BHLHE40, CPLX3, CYP1B1, DCHS1, DUSP5, ENTR1, FABP1, FES, H1-0, INSR, LEF1, MAPK4, MTG1, MYO1A, MYOCD, PAXIP1, PRKACB, RET, RYR1, SAXO1, SLC9A4, SMARCC1, SRPRB, TAF6L, TOR1AIP2

Column: NIHMS1554664-supplement-Sup_DataSet_4.xlsx-GO_ADHD_AB-Unnamed_215
Genes (27): ACTG1, ANGEL2, AUTS2, CELF1, DOC2B, DPYS, GATA6, GMEB1, GRB7, KCNE1, KIF20B, KIF5A, MAP1A, MEIS2, MTF2, NACA, NCR1, NEDD1, NEUROD2, NICN1, NMUR2, PDCD6IP, RET, RYBP, SERPINB7, SIX3, SPINT1

Column: NIHMS1554664-supplement-Sup_DataSet_4.xlsx-GO_ADHD_AB-Unnamed_216
Genes (24): ARL6IP1, CACNA1H, CELSR2, CRHBP, DNAAF19, DSCAM, GREM1, HPS6, IDNK, ILK, LEP, MPHOSPH8, MYSM1, OXTR, PDE6A, RBP4, RERG, RPS3, SIK1, SMAD4, SPINK1, SYCP3, UBOX5, WHAMM

Column: NIHMS1554664-supplement-Sup_DataSet_4.xlsx-GO_ADHD_AB-Unnamed_217
Genes (26): AKT1, AUH, B2M, BBS7, BOD1, BRCA2, CLSTN1, DCHS1, DHX36, GPR161, HNF1A, IGSF5, ITGAV, LMLN, LSM14B, MIS18A, MTSS1, MYO5B, NEK5, NEUROD1, PI16, SLC41A1, SMAD3, SOD1, TIAM1, TRRAP

Column: NIHMS1554664-supplement-Sup_DataSet_4.xlsx-GO_ADHD_AB-Unnamed_218
Genes (26): ACP4, ATP6V0C, BBS7, BMPR1B, CIB1, CIDEA, DYNLT1, ELF3, GPHN, INPP5E, IPO4, KEL, KIFC2, MESP1, MYO1E, MYOM3, NKX3-1, OSR1, PAXBP1, PHB1, PTTG1, RB1, TBX3, TMEM43, TRPC4, YTHDF1

Column: NIHMS1554664-supplement-Sup_DataSet_4.xlsx-GO_ADHD_AB-Unnamed_219
Genes (26): AQP2, ATP1B1, BBS4, BCL10, BTG2, DLL1, DLX1, DMTF1, EIF4E, FRAS1, GLUD1, GREM1, LEF1, MUC1, MX1, NCOR2, PCDHB1, PITX2, PPP1CC, SHH, SMCR8, TBC1D16, TEKT1, TPT1, TRAPPC12, TRIM55

Column: NIHMS1554664-supplement-Sup_DataSet_4.xlsx-GO_ADHD_AB-Unnamed_220
Genes (25): CASQ1, CDC123, CDK5, CTNNB1, CYP4F2, DAAM2, DPYSL5, EGF, HAND2, HDAC2, HNRNPA0, LEF1, MDFIC, MTOR, PDE6B, PTEN, SEPTIN12, SMAD3, SPRY4, STRIP1, SYBU, TKFC, TTC21A, UBXN6, WDR4

Column: NIHMS1554664-supplement-Sup_DataSet_4.xlsx-GO_ADHD_AB-Unnamed_221
Genes (26): ALDOA, ATP13A3, CITED2, COL2A1, DYNC1I1, EGF, GDNF, GUF1, HAUS6, HEY2, JTB, KATNB1, KIF5C, LRRC10, NKX3-1, PEAK3, PRDX3, PRMT2, PRNP, RAB33B, SAPCD2, TBC1D32, TCF4, TPM3, WDR6, WDR81

Column: NIHMS1554664-supplement-Sup_DataSet_4.xlsx-GO_ADHD_AB-Unnamed_222
Genes (26): ACTA1, CER1, CHTOP, CHUK, COL2A1, CYP4F12, DYNLRB2, EML3, FEM1B, FOCAD, HNMT, IL31RA, KIF2B, LRIG3, MCMBP, MED4, MEIOC, PARP1, PDK1, RAB4A, SPINT1, SPINT2, STARD9, SWAP70, SYNPO, TMCC1

Column: NIHMS1554664-supplement-Sup_DataSet_4.xlsx-GO_ADHD_AB-Unnamed_223
Genes (26): BAG5, C2CD3, CLTC, COL4A3, CRB2, CYP4A11, EME2, FEZ1, GATA4, LAMB2, LGR5, LRIG3, MAT1A, MYBPHL, ODAD2, OSR1, PARP1, PARVB, RAB31, RAB43, TBX20, TPPP3, TRPM1, TYW3, UHMK1, YOD1

Column: NIHMS1554664-supplement-Sup_DataSet_4.xlsx-GO_ADHD_AB-Unnamed_224
Genes (25): ACAD8, ADGRB1, AFAP1, BOLL, CALM2, CDK9, CFL1, CTNNB1, DUSP6, FOXN4, FTCD, GAREM1, GNAT2, GPX1, H4C16, HENMT1, LDLRAD4, MYO7B, NEK7, NOTCH1, P2RX2, RAG1, SNX33, SOX17, ZNF354A

Column: NIHMS1554664-supplement-Sup_DataSet_4.xlsx-GO_ADHD_AB-Unnamed_225
Genes (26): ANXA6, BAZ1A, BICD1, CFAP157, FOXN4, GFI1, HRH4, KLF4, KLHL41, LRRN3, MED30, NSG1, OTOG, QDPR, RBPJ, RNF41, SCN1A, SERPINB7, SLC39A5, TPRKB, TXNL4A, UBB, UBXN2A, UMOD, ZEB1, ZFP36L2

Column: NIHMS1554664-supplement-Sup_DataSet_4.xlsx-GO_ADHD_AB-Unnamed_226
Genes (25): ACVRL1, ANXA2, APLNR, ATP2A2, BRSK1, CFAP126, CPAP, GDNF, GTF2A1, IGF2R, ITGB3BP, JAKMIP1, LDB1, MAP2K1, MYC, NKX6-2, PDX1, RBM15, SERPINB8, SNCG, STAC, STK11IP, TDO2, TMED10, TTLL6

Column: NIHMS1554664-supplement-Sup_DataSet_4.xlsx-GO_ADHD_AB-Unnamed_227
Genes (24): A2ML1, ANK2, BANK1, BBS4, BRD7, CAMK2D, CLDN4, DST, DUOX2, EMX2, FBXW8, HCAR2, KIF2C, KIF5B, PARM1, PCBP2, PFKM, POLR1E, SEMA4C, SPTBN2, TAOK1, TBX6, TDRD5, TMEM165

Column: NIHMS1554664-supplement-Sup_DataSet_4.xlsx-GO_ADHD_AB-Unnamed_228
Genes (25): ACMSD, ADRB2, AJAP1, ANK2, BBS4, CCNA2, CXCL10, DNAI2, DPP4, E2F4, FBXO45, GCM1, GRIN2A, IMPACT, IRX1, MSGN1, PCBD1, PDGFRA, PROK1, RACGAP1, SERPINB12, TFB2M, TGFB1I1, TUBA3E, VCPIP1

Column: NIHMS1554664-supplement-Sup_DataSet_4.xlsx-GO_ADHD_AB-Unnamed_229
Genes (25): ACOXL, ARL13B, CD36, CFAP46, CHMP6, DPF3, DPH3, DPY30, FOXF2, GATA6, GJA1, GM2A, HAUS1, IRX2, KIF26B, LINGO2, MAP1A, NDUFS6, NSG2, NTRK3, PARVA, PIK3R1, POGZ, TAF10, TENT5C

Column: NIHMS1554664-supplement-Sup_DataSet_4.xlsx-GO_ADHD_AB-Unnamed_230
Genes (25): ADAMTS18, AP2A1, ARRB1, CCDC40, CFAP53, CLIC4, DDAH1, GLRA1, H2AJ, HHEX, IWS1, JAKMIP1, JTB, LACRT, LARP1, NIPA1, NLRP7, NPAS4, PAM, PKP3, PRKCB, RPL37A, S100A9, SIX2, VPS37D

Column: NIHMS1554664-supplement-Sup_DataSet_4.xlsx-GO_ADHD_AB-Unnamed_231
Genes (24): ANKLE2, CARNMT1, CD3D, CLASP2, CNOT8, MLIP, MTSS1, PYGO2, RASSF3, RHOB, RPL10A, RSPH9, SEZ6L2, SLC22A4, SMAD4, SPINT2, STX8, TNIP1, TRNP1, UBE2G2, UNC45B, YAP1, ZEB2, ZIC1

Column: NIHMS1554664-supplement-Sup_DataSet_4.xlsx-GO_ADHD_AB-Unnamed_232
Genes (25): AGT, ARL2, BACC1, CALM2, CD8B, CHRNA7, DOCK5, E4F1, EGFR, FEZF2, FUT6, HNRNPU, KIF15, LUZP1, NRBP2, PHETA2, PKHD1, RASGRP1, RMND1, SERPINF2, SIX3, SLC22A5, SLC39A3, SOD1, WDR82

Column: NIHMS1554664-supplement-Sup_DataSet_4.xlsx-GO_ADHD_AB-Unnamed_233
Genes (24): ANKRD53, ANO6, BAIAP2, CCDC63, COL6A1, CTNNB1, DNAAF1, DPP4, EGLN1, EPHA1, GSN, HAS2, HK1, IRX1, MAP9, NEIL2, PBK, PPARA, PRDM16, PRMT9, RPS29, TACC2, USP16, WASHC2C

Column: NIHMS1554664-supplement-Sup_DataSet_4.xlsx-GO_ADHD_AB-Unnamed_234
Genes (24): CCSAP, DOK2, EEF1A1, EPHA2, GPR55, HAP1, HMCN2, IRX2, ITGA1, KIF6, LHFPL5, LRRN1, NAB1, PDGFD, PRDM9, RALB, RHOD, SOD1, TRIM72, TYSND1, USP7, WFDC13, WNT3A, ZFPM2

Column: NIHMS1554664-supplement-Sup_DataSet_4.xlsx-GO_ADHD_AB-Unnamed_235
Genes (24): AMIGO3, BBS7, CDKN2A, COMMD1, DNAJC28, EPHA2, GLYATL2, HTR2B, MMP21, MYO1H, NOTCH1, OSR1, PKP4, PRG3, PYGO1, SAMTOR, SECISBP2, SIX2, SKA1, SLC22A12, SPMIP6, TSPAN4, VGLL2, WFDC12

Column: NIHMS1554664-supplement-Sup_DataSet_4.xlsx-GO_ADHD_AB-Unnamed_236
Genes (24): ALS2CL, BCL10, BCL2, CAMK2G, CPT2, DNAH12, DYNC1LI1, ISCU, KIF27, LEF1, LRRK2, LRRTM4, MARCHF3, MTSS1, PI4KA, SAMD8, SHC3, SLC34A3, SPAG17, TADA3, TM4SF20, VIRMA, WDPCP, WNT7A

Column: NIHMS1554664-supplement-Sup_DataSet_4.xlsx-GO_ADHD_AB-Unnamed_237
Genes (23): ALX3, ANAPC2, CCNA2, CDA, CNIH2, COL4A3, EDNRB, GABARAPL1, HTR7, MALSU1, METTL2B, NPHP1, PDE4DIP, PRKACB, PTEN, PTPRJ, SAXO1, SCAND1, SF3B3, SNX31, SOSTDC1, STK39, STRBP

Column: NIHMS1554664-supplement-Sup_DataSet_4.xlsx-GO_ADHD_AB-Unnamed_238
Genes (23): AQP11, BCL2, BDNF, DLL1, DLX1, EFNA1, EIF4A2, EML5, FHIT, FOXB1, GSTO1, IREB2, JUNB, KDM1B, KIF5A, KLC2, LMO4, NODAL, PAK1, RASA1, RB1, REP15, SYNJ1

Column: NIHMS1554664-supplement-Sup_DataSet_4.xlsx-GO_ADHD_AB-Unnamed_239
Genes (23): ABRAXAS2, ASXL1, ATG7, BMPR2, BOD1, CBR3, CDK5R1, CIB2, CNTNAP2, CRABP2, FAM161B, GAK, LAMB2, LRIG1, PAK1, RAB6A, RNF111, RPS3, RPS7, RPUSD3, SERPINA9, TCF12, TRMT10B

Column: NIHMS1554664-supplement-Sup_DataSet_4.xlsx-GO_ADHD_AB-Unnamed_240
Genes (23): ADPGK, CCL11, CCNA2, CDCA5, CEP295, COMTD1, CYP7B1, DRD2, ETS2, FEZ1, GRIN1, MAPK15, NCK1, NCOA2, SERPINA6, SLC39A1, SSNA1, SVIP, TMEM235, TMEM9B, UTF1, VMA22, WHAMM

Column: NIHMS1554664-supplement-Sup_DataSet_4.xlsx-GO_ADHD_AB-Unnamed_241
Genes (23): BBS4, CCT8, CEP57, EIF5B, EMP2, GABRB2, GET1, HINFP, MYO1D, NSD1, OSR1, OVOL1, PADI4, PLEKHF2, PPP1CA, SCN2B, SLC31A2, SLITRK1, STRA8, STYX, TAOK2, USP47, WDR19

Column: NIHMS1554664-supplement-Sup_DataSet_4.xlsx-GO_ADHD_AB-Unnamed_242
Genes (23): ADRA2A, ALDOA, AP3S1, BIN3, CFL1, CNOT11, CRTC3, CST5, DRC1, GDF7, GNAT3, HDGFL3, HK2, IST1, KAT5, MDM4, METTL17, NRXN1, RARG, RUFY1, SLC31A1, TBC1D32, TIAM1

Column: NIHMS1554664-supplement-Sup_DataSet_4.xlsx-GO_ADHD_AB-Unnamed_243
Genes (23): ADRA2A, ALDH4A1, ATP6V1G1, C1QTNF5, CACUL1, CST2, DNHD1, METTL3, MTOR, NDEL1, NPLOC4, OXTR, PHETA2, PPP1R15B, RADIL, RARG, SDK1, SKI, SMARCC1, TACC1, TADA2B, TGFB1I1, WDPCP

Column: NIHMS1554664-supplement-Sup_DataSet_4.xlsx-GO_ADHD_AB-Unnamed_244
Genes (23): AFF3, BBS12, CAV3, CBS, CD34, CLVS1, CST1, DAG1, EGFR, F2R, FOXO1, GRHL3, KIF7, LRIG2, MYC, NCOR1, PINK1, PTPN14, SLC26A6, SMARCC1, TERF1, TRIM63, TRMT61A

Column: NIHMS1554664-supplement-Sup_DataSet_4.xlsx-GO_ADHD_AB-Unnamed_245
Genes (23): AMIGO1, ARL6IP1, CACNA1C, COPG1, DNAH3, FTCD, HAUS6, HCRTR2, IGF2BP1, JUP, LNPK, MST1, MYOCD, NNMT, PDE3B, PLK1, RNF207, SAMD9L, SLC25A25, SMAD2, TMEM114, UBE2J1, VPS33B

Column: NIHMS1554664-supplement-Sup_DataSet_4.xlsx-GO_ADHD_AB-Unnamed_246
Genes (23): ADGRB1, AJM1, ATP13A2, BCAS3, CDKN2A, CTBP2, DYNC1I1, FOXC2, GATAD2A, HK3, LRIG1, MYO1A, NOTCH1, PKD1L1, PLIN5, PRKD1, RABEP2, SERPINB9, SH2D6, TCAP, TRAK1, TTPA, TWF1

Column: NIHMS1554664-supplement-Sup_DataSet_4.xlsx-GO_ADHD_AB-Unnamed_247
Genes (22): ACOX1, AKAP6, ATL3, BASP1, BTG2, CACNB4, CFAP91, CPTP, GATA6, GJA1, GLMN, KMT2D, MAP1A, MED16, NOTCH1, PHLDB2, RCC2, RNF34, SYNJ1, TLR9, TRPC6, VAX1

Column: NIHMS1554664-supplement-Sup_DataSet_4.xlsx-GO_ADHD_AB-Unnamed_248
Genes (23): AIRE, ANO9, ASRGL1, CHMP4A, CRIPTO, CTNNB1, DNAH2, EDNRA, EPHB3, MAPRE2, NR2F1, PARD3, PELP1, ROM1, SLC37A4, SOX11, STC1, TBC1D32, TPPP3, TRAF6, TRIAP1, UTRN, UTS2R

Column: NIHMS1554664-supplement-Sup_DataSet_4.xlsx-GO_ADHD_AB-Unnamed_249
Genes (23): AP3M1, BANK1, CALM3, CNTN2, FOXC2, GCNT4, GOLGA2, GPM6A, HOMER1, HP, LRP5, OPRPN, PRKN, RMDN3, RPS3, RSPO3, RUVBL1, SIAH2, SIM2, SLC5A8, TP53, ZCCHC4, ZNF385A

Column: NIHMS1554664-supplement-Sup_DataSet_4.xlsx-GO_ADHD_AB-Unnamed_250
Genes (21): ANGPT1, BTG2, DNAH14, DRD2, EFNA5, FREM2, GNA12, GPD1L, GPR4, HAAO, LARP4, MGAM, MYO5B, PCMTD1, PCNT, PLCE1, RPS7, SMAD4, SOX11, TRAK1, ZPBP2

Column: NIHMS1554664-supplement-Sup_DataSet_4.xlsx-GO_ADHD_AB-Unnamed_251
Genes (22): CACNA1C, CER1, DEAF1, DSN1, FXYD1, GJA1, IRX3, ITGAV, LAMP1, NR2C2, PEX13, PRNP, PSKH1, RPL26, RUSC1, SHTN1, SIK1, SLC35D3, SLITRK6, STIM1, TET2, TTN

Column: NIHMS1554664-supplement-Sup_DataSet_4.xlsx-GO_ADHD_AB-Unnamed_252
Genes (21): AQP11, BICD2, CABLES2, CRB2, DRD1, FABP1, IRX3, JUN, KIFC2, LCMT2, MAGOH, NRG1, PIERCE1, PLSCR1, POU4F2, PRDM16, PTP4A2, RACGAP1, SLC40A1, USP19, UTRN

Column: NIHMS1554664-supplement-Sup_DataSet_4.xlsx-GO_ADHD_AB-Unnamed_253
Genes (20): BCL10, BRAF, CACNA2D1, CCDC88B, CST9, CTNNBIP1, FGF2, GJA1, HMGA2, KIF18B, KLHL21, LRRK2, NEK8, NOTCH1, PPM1K, RAB3B, ROBO2, S100A9, SOX12, VPS33B

Column: NIHMS1554664-supplement-Sup_DataSet_4.xlsx-GO_ADHD_AB-Unnamed_254
Genes (21): ALX1, BDH2, BLOC1S2, BLOC1S4, FLRT2, FOXH1, GATA2, HGS, HOOK3, KBTBD8, KIF26B, LMO4, METTL15, PRKCA, RAP1GDS1, SKI, SMARCC1, TAF7, TBX6, VEGFC, ZIC1

Column: NIHMS1554664-supplement-Sup_DataSet_4.xlsx-GO_ADHD_AB-Unnamed_255
Genes (21): ALOX15B, ANKFY1, CREG1, DISC1, DUSP2, EIF4E3, FZD2, HMGA2, KIF24, KIF5C, LRP5, MERTK, MYO18A, PGAM2, PPP1R1C, RAMAC, SORBS2, THBS2, TNFRSF10D, TRPC3, ZBTB18

Column: NIHMS1554664-supplement-Sup_DataSet_4.xlsx-GO_ADHD_AB-Unnamed_256
Genes (20): ANK3, ARNT, BACE1, CFAP73, CIITA, CXCR2, EIF5A2, ITGB1, NCK1, PCLO, PEX2, PRDM10, REEP4, SLC25A27, SLC39A8, SPTSSB, TEKT4, TNFRSF10C, TTN, VANGL2

Column: NIHMS1554664-supplement-Sup_DataSet_4.xlsx-GO_ADHD_AB-Unnamed_257
Genes (20): ADIPOQ, CDC123, CDC25C, FOS, HTT, KCNMA1, LPCAT1, MAPT, MTCL1, NF2, NOS3, PARP1, PBXIP1, PLCZ1, SCRIB, SERTAD2, TDRD5, UCN, VEGFC, WFIKKN2

Column: NIHMS1554664-supplement-Sup_DataSet_4.xlsx-GO_ADHD_AB-Unnamed_258
Genes (21): ALDH7A1, CCT3, CITED4, DYNC2H1, FNTA, FREM2, HES6, HYAL3, NCAPD3, NEUROD1, PHETA1, PINK1, PLAG1, SDHAF4, SETD2, SETMAR, SLC39A5, SLIT1, TIAM1, WFDC5, ZC3H12A

Column: NIHMS1554664-supplement-Sup_DataSet_4.xlsx-GO_ADHD_AB-Unnamed_259
Genes (21): ALDH1A1, ATF5, ATL1, CACNA1C, CAND2, CLASP2, CST6, DNER, DRD3, EN1, EPHB3, FBXO32, IFNAR2, IFT140, NRIP1, PCDHB13, PRKCD, RGMA, THY1, TMBIM6, TMT1B

Column: NIHMS1554664-supplement-Sup_DataSet_4.xlsx-GO_ADHD_AB-Unnamed_260
Genes (21): BBS5, CAV3, CLN3, CLRN1, DNAH17, DYDC1, EXT2, GHRL, LPAR6, MAGI2, METAP1, NOG, NPM1, PGM2L1, RGS14, SFN, SV2A, TIAL1, TXNDC8, UBA3, WNT7A

Column: NIHMS1554664-supplement-Sup_DataSet_4.xlsx-GO_ADHD_AB-Unnamed_261
Genes (21): A2M, BLOC1S5, CACNA1D, CALM3, COL4A1, CRYL1, CSF1R, DCAF1, FABP9, HAUS1, ITGA2, KIF15, MSGN1, MSX1, MTA1, MYO7B, PPM1D, PTPN1, TACSTD2, VPS33A, WDR19

Column: NIHMS1554664-supplement-Sup_DataSet_4.xlsx-GO_ADHD_AB-Unnamed_262
Genes (21): CFAP54, CNEP1R1, FAM161A, FZD5, ITGB2, KIT, MAP9, MBNL1, MEGF11, METTL21C, MVB12B, NKX2-5, NUDT5, P2RX2, PIK3R1, RPS14, SETD3, TRMT61B, UMODL1, WT1, ZFP36L2

Column: NIHMS1554664-supplement-Sup_DataSet_4.xlsx-GO_ADHD_AB-Unnamed_263
Genes (21): CCNO, CLN3, GABARAP, GJA1, GPT2, HIPK1, IGF2R, MAML2, MTDH, NOG, PGAM2, PLSCR5, RAB20, ROBO2, SHC1, SHISA7, SHROOM1, SKI, SPINK6, TRIM63, TSLIG3B

Column: NIHMS1554664-supplement-Sup_DataSet_4.xlsx-GO_ADHD_AB-Unnamed_264
Genes (21): ASPG, BLOC1S3, CDKN2A, CEP295NL, DBF4B, DNER, GET4, GPR65, IHH, KIF6, MIB2, PBX1, PDP1, PELO, RNF207, SS18L1, TACSTD2, TTLL6, WNT9B, ZIC1, ZNF274

Column: NIHMS1554664-supplement-Sup_DataSet_4.xlsx-GO_ADHD_AB-Unnamed_265
Genes (21): ANAPC1, ANKRD1, ATF7IP, BLOC1S2, CDK5, CHMP4A, CSF1, DNAAF1, EOMES, F2, KCNE2, KIF5B, MYO5A, PCBD1, POU3F2, PTCH1, RACGAP1, RPUSD4, SLC24A4, STC1, WNT7B

Column: NIHMS1554664-supplement-Sup_DataSet_4.xlsx-GO_ADHD_AB-Unnamed_266
Genes (21): ABR, AGRN, CCDC154, CETN3, CHMP1B, CRABP1, DUSP19, KIF19, KIF27, METTL18, PML, PPRC1, RXRA, TGFBR2, TNNI1, TPPP, TSC1, UBE2L3, WFDC10A, WNT7A, WT1

Column: NIHMS1554664-supplement-Sup_DataSet_4.xlsx-GO_ADHD_AB-Unnamed_267
Genes (20): CCNYL1, CPAMD8, FZD7, FZD9, HNRNPU, KCNE2, MAGI2, METTL3, MRM3, MYO18A, NKX6-1, PAK2, PBX1, PHETA1, POU3F1, REEP3, RHCG, RPS3, SLC27A4, TBCA

Column: NIHMS1554664-supplement-Sup_DataSet_4.xlsx-GO_ADHD_AB-Unnamed_268
Genes (20): ACTC1, AHCTF1, COL4A1, COPRS, EML5, FZD5, GAS1, GNAQ, GPT, LARP6, MAP6, MTA2, MYO6, NOL3, PKNOX1, PTCH1, SENP2, SHISA6, UVRAG, WWOX

Column: NIHMS1554664-supplement-Sup_DataSet_4.xlsx-GO_ADHD_AB-Unnamed_269
Genes (20): ABRAXAS2, BCL9L, CADPS, CALM3, COL4A1, COMMD7, CYP7A1, IFT122, IFT140, IFT70B, LRRK2, MMP16, NOLC1, NTRK1, PDPK1, PRNP, RDH13, TRMT112, WNT7A, YOD1

Column: NIHMS1554664-supplement-Sup_DataSet_4.xlsx-GO_ADHD_AB-Unnamed_270
Genes (20): AFG3L2, ALX3, ARC, DAG1, DYNC1H1, ECI1, FAT4, KDM2A, LRP5, MRTFB, PDE9A, PRKCD, RELN, SIAH2, SKA1, SPACA9, SPRY1, TBX6, TRUB2, WNT7B

Column: NIHMS1554664-supplement-Sup_DataSet_4.xlsx-GO_ADHD_AB-Unnamed_271
Genes (20): CDC25A, CEP295, CHRNB2, CIMAP3, CLN8, DAPK3, ENTPD3, FZD1, HMGA2, HTT, IL1RAP, INPP5F, INTU, LRRK2, PLXNB2, RXRA, SEPTIN14, SLC39A6, TDRD12, VANGL2

Column: NIHMS1554664-supplement-Sup_DataSet_4.xlsx-GO_ADHD_AB-Unnamed_272
Genes (20): ACOX2, CCT2, EEF2, FAT4, FOXO1, FZD7, HES5, INPP5B, LMNA, MTF1, MYO1H, MYO5A, NEUROD1, PCDHB11, PITX2, RICTOR, SMAD4, TRMT10C, WDR19, WFDC10B

Column: NIHMS1554664-supplement-Sup_DataSet_4.xlsx-GO_ADHD_AB-Unnamed_273
Genes (20): CACNA1A, CKAP5, CLMP, EIF4E, FMN2, FRZB, GAS6, HAND2, IFT70A, IL31RA, MAPDA, MME, MRPL58, MYL3, MYO5A, RAB6A, RYR2, SKI, SNX2, SUPT3H

Column: NIHMS1554664-supplement-Sup_DataSet_4.xlsx-GO_ADHD_AB-Unnamed_274
Genes (20): CDK20, CDK5, CEP290, DUSP2, HHEX, HHIP, IRS1, JAKMIP2, MSX1, MYH6, NACA, NDEL1, POLR2G, PROS1, SAMD9, SIPA1L1, SOD1, SULF2, TPCN2, TYMS

Column: NIHMS1554664-supplement-Sup_DataSet_4.xlsx-GO_ADHD_AB-Unnamed_275
Genes (20): CITED2, CPT1C, DLL1, DNAH10, DNM3, FZD5, HNRNPU, MAP1A, MRTFA, MTHFR, MYO1D, NEURL1B, NF1, NSMCE2, SELENON, STAT3, TRPM2, UBE2G2, WNT9B, YWHAZ

Column: NIHMS1554664-supplement-Sup_DataSet_4.xlsx-GO_ADHD_AB-Unnamed_276
Genes (20): ABR, APP, BUB1B, CDK5R1, DACT1, DMAP1, GRM5, KCNJ3, MAML3, MAPRE2, MYO1C, NTRK1, PDGFA, PGM2, PYGO2, SERPINA11, SOX18, TBXT, TRIP12, VPS16

Column: NIHMS1554664-supplement-Sup_DataSet_4.xlsx-GO_ADHD_AB-Unnamed_277
Genes (20): ACTG2, APOC2, ARC, CDC25C, CEBPG, CETN1, CPLANE1, DCXR, EFNA1, GOLGA2, GPR32, IHH, ITGB2, KIF13B, PHACTR4, PHF2, PRDX3, SUZ12, TBX20, USP7

Column: NIHMS1554664-supplement-Sup_DataSet_4.xlsx-GO_ADHD_AB-Unnamed_278
Genes (20): FOXH1, GABPA, GLB1, KATNAL2, LGR4, MITD1, NCOA6, NSUN3, PDLIM5, PPP1R42, PRKCI, PSAP, PTAFR, SERPINA5, SP8, SPG7, SPRED1, SYPL2, TICAM2, UNC13B

Column: NIHMS1554664-supplement-Sup_DataSet_4.xlsx-GO_ADHD_AB-Unnamed_279
Genes (20): ATP1B1, AVPR1A, BMP10, CLN3, CLRN1, GLMP, H1-8, HES5, ITGA5, LRRTM3, MIDEAS, NUDT9, ODAD3, PLA2G4B, RCC2, SHH, STIM1, TMED10, TRIM71, WNT9B

Column: NIHMS1554664-supplement-Sup_DataSet_4.xlsx-GO_ADHD_AB-Unnamed_280
Genes (19): C1orf210, EPB41, FRS2, KYAT1, LMOD3, LRP5, LRRK2, MED19, MMP17, NOTO, NSUN7, OPA1, PYM1, SOX17, SRA1, TMCO1, TPPP2, TUBA1A, ZNF513

Column: NIHMS1554664-supplement-Sup_DataSet_4.xlsx-GO_ADHD_AB-Unnamed_281
Genes (20): ARHGEF15, ATP1A1, CALM3, CCDC66, CEP290, FHIT, IFT122, IFT54, KAT6B, MAGEL2, MAPK7, MYCBP, PA2G4, PHB2, PLD6, RBKS, TAL1, TUBA1C, UNCX, XCL1

Column: NIHMS1554664-supplement-Sup_DataSet_4.xlsx-GO_ADHD_AB-Unnamed_282
Genes (18): CASQ1, CMTR2, DCTN1, DLL1, ETFDH, ETV5, MAP6D1, MCIDAS, NCKAP5L, PITX2, PRKCB, PROK2, RACGAP1, RNF139, SKI, SPOCK3, TTC8, VANGL2

Column: NIHMS1554664-supplement-Sup_DataSet_4.xlsx-GO_ADHD_AB-Unnamed_283
Genes (19): ABL2, CDX2, COLQ, DYNLT2B, FLVCR1, FMN1, HAND2, KIFC2, LMOD1, METTL23, PAH, PAXBP1, PGAM1, POU3F3, RBM14, SERPINA3, SETD2, SMAD3, SYCE2

Column: NIHMS1554664-supplement-Sup_DataSet_4.xlsx-GO_ADHD_AB-Unnamed_284
Genes (19): ADORA1, CCDC183, CD55, CDK2AP2, EHMT1, ENC1, FES, GOLGA2, GTF2A1L, IFT54, NEUROD1, NIPBL, OTX2, PTEN, SHANK3, SNF8, SPC24, VSTM5, XPR1

Column: NIHMS1554664-supplement-Sup_DataSet_4.xlsx-GO_ADHD_AB-Unnamed_285
Genes (19): CAV3, CEBPA, CITED2, CRK, CYP4F11, DPCD, ELFN1, FRZB, HOXB7, KIF4B, LGR4, MRTFA, PSMD4, S100A8, SETD2, SLMAP, SSTR5, TEKT1, ZNF540

Column: NIHMS1554664-supplement-Sup_DataSet_4.xlsx-GO_ADHD_AB-Unnamed_286
Genes (17): BPGM, CCNF, CTBP1, EN1, FRS2, HCN1, HID1, NOD2, PCDHGC4, PRNP, SERPINB5, SKA2, SNAPIN, SPINK14, TDRKH, TMEM141, UCN

Column: NIHMS1554664-supplement-Sup_DataSet_4.xlsx-GO_ADHD_AB-Unnamed_287
Genes (17): ARF1, BMPER, CDK12, CRTC2, DCHS1, DNAAF4, ETV5, FMN1, FUT9, HOOK3, MSX1, NDN, ORMDL3, SERPINA1, SHMT2, TAL1, ZC3H12A

Column: NIHMS1554664-supplement-Sup_DataSet_4.xlsx-GO_ADHD_AB-Unnamed_288
Genes (16): AGXT, CACNB3, CALM2, CEP57L1, FOXH1, FZD5, HOXB7, KIF5C, KLF15, MESP1, PAIP1, SATB1, SERPINB2, SHANK3, SHH, VANGL2

Column: NIHMS1554664-supplement-Sup_DataSet_4.xlsx-GO_ADHD_AB-Unnamed_289
Genes (16): BPGM, CARNS1, DYNLL2, DYNLRB2, EEF2, GPR17, GREM1, HAND2, IHH, LRRC24, MX2, OSR2, SERPINB13, SETD3, TGFA, ZNF653

Column: NIHMS1554664-supplement-Sup_DataSet_4.xlsx-GO_ADHD_AB-Unnamed_290
Genes (16): CLASP2, CR1L, CTNNB1, EOMES, FZD6, GRIN2B, GUCY1A1, KMT5A, MYH4, PDE4B, POFUT3, PPP1CA, SLC4A10, SMAD3, SNTB2, TAL1

Column: NIHMS1554664-supplement-Sup_DataSet_4.xlsx-GO_ADHD_AB-Unnamed_291
Genes (15): ABCD2, CLASP2, CTHRC1, FAM110C, IL15, LRRC51, MAP4K2, MYO15B, NFIA, NKX3-1, PPBP, ROR2, RPL38, SVIP, TRPM8

Column: NIHMS1554664-supplement-Sup_DataSet_4.xlsx-GO_ADHD_AB-Unnamed_292
Genes (15): AGTR1, CFAP206, CLRN1, GAS2L1, ITGA2, NELFA, NLRP3, PBX3, PDP2, RGS14, SACK1B, STYX, SULT1B1, TMC1, TPRA1

Column: NIHMS1554664-supplement-Sup_DataSet_4.xlsx-GO_ADHD_AB-Unnamed_293
Genes (14): DCXR, FUT1, GNL3, HAP1, IFT122, LPA, MLKL, NEUROD1, PRKN, PRMT3, SOST, TBX20, TRPC1, TSHR

Column: NIHMS1554664-supplement-Sup_DataSet_4.xlsx-GO_ADHD_AB-Unnamed_294
Genes (14): C2CD3, CDC25A, EIF1, FAM161A, FNTA, GK5, INTU, LRIG2, PGAM2, RAD51D, RNF25, SLC26A1, SMYD3, TTC8

Column: NIHMS1554664-supplement-Sup_DataSet_4.xlsx-GO_ADHD_AB-Unnamed_295
Genes (14): AGBL4, CTNNB1, GABARAP, GPER1, INTU, PHYKPL, PITX2, PLK3, SNCA, STAT3, STK36, STOX1, TMT1A, UBE2J1

Column: NIHMS1554664-supplement-Sup_DataSet_4.xlsx-GO_ADHD_AB-Unnamed_296
Genes (14): ACSF3, ADAM9, CAMK2D, CR1, DCLK2, EOMES, HAND2, KIF18B, MAP9, NOS3, RBM4B, RBPJ, SALL2, SETD4

Column: NIHMS1554664-supplement-Sup_DataSet_4.xlsx-GO_ADHD_AB-Unnamed_297
Genes (14): ANK2, ANKRD2, BMI1, CARD16, FAM86B1, FBN1, FUT2, HDAC11, ITGA2, KATNA1, PTTG1, RBM4, TNIP2, ZNF804A

Column: NIHMS1554664-supplement-Sup_DataSet_4.xlsx-GO_ADHD_AB-Unnamed_298
Genes (14): ARHGAP42, FRS2, GDNF, IFI16, KIF24, NIPBL, SHH, SHMT1, SLC26A7, SMYD4, SPINK9, TRIM49, TRMT10C, TTLL6

Column: NIHMS1554664-supplement-Sup_DataSet_4.xlsx-GO_ADHD_AB-Unnamed_299
Genes (14): ACOT4, APBB2, ATP6V0D2, AXIN2, BCDIN3D, CACNB2, CHMP4C, CHRNA7, CITED2, DCHS1, IRS1, KIF5B, MAPT, SERPINB4

Column: NIHMS1554664-supplement-Sup_DataSet_4.xlsx-GO_ADHD_AB-Unnamed_300
Genes (13): CHP1, DPPA3, PIPOX, RAD21, ROR2, RPS6KB2, SCN3B, SERPINB5, SLC39A4, SMAD3, TBX20, TPPP, YEATS2

Column: NIHMS1554664-supplement-Sup_DataSet_4.xlsx-GO_ADHD_AB-Unnamed_301
Genes (14): ADIPOQ, ARL13B, ARL4C, CDK5, EIF4E1B, HEYL, LCN2, PTK2, RRM1, SMAD3, SP8, SPINK13, TBCA, TET3

Column: NIHMS1554664-supplement-Sup_DataSet_4.xlsx-GO_ADHD_AB-Unnamed_302
Genes (14): ADO, COL28A1, FBLL1, GNG8, JAKMIP3, MAP6, PTAFR, SHH, SLC35A4, SLC39A12, TPM4, UBXN7, WASHC5, ZEB2

Column: NIHMS1554664-supplement-Sup_DataSet_4.xlsx-GO_ADHD_AB-Unnamed_303
Genes (14): CTNNB1, DLC1, DNAI2, FNIP1, GSTO1, JSRP1, NPR1, PAX5, PITX2, REEP3, ROBO1, SAXO2, SLC25A21, TYMS

Column: NIHMS1554664-supplement-Sup_DataSet_4.xlsx-GO_ADHD_AB-Unnamed_304
Genes (14): ARF6, DAPK3, DRD2, HAND2, HDAC3, HMSD, HOXD12, LIMS1, LRRK2, MPHOSPH8, OSR2, RBPJ, SHMT1, URAD

Column: NIHMS1554664-supplement-Sup_DataSet_4.xlsx-GO_ADHD_AB-Unnamed_305
Genes (14): ABRAXAS2, BLOC1S2, CITED2, EEF2, FZD6, JPH2, MAP3K2, PIWIL2, PTF1A, SMAD1, SPINK8, TUBB8B, UPP1, ZC3H12D

Column: NIHMS1554664-supplement-Sup_DataSet_4.xlsx-GO_ADHD_AB-Unnamed_306
Genes (14): BDKRB2, CD28, CTHRC1, EMX2, ENTR1, FOXI1, GPX1, IRS2, ITPR1, KIF19, MAP3K11, TBX20, YWHAG, ZNF335

Column: NIHMS1554664-supplement-Sup_DataSet_4.xlsx-GO_ADHD_AB-Unnamed_307
Genes (14): AQP1, CACNA1C, CDH2, CRYGA, CTR9, CYP4F2, HEY1, IRX1, MYL1, MYO18A, NSUN3, SAA1, STOX1, TSHR
